Paper: PMC6307772
Source: Rummagene, which extracts columns of genes from supplementary tables. Genes are given as human symbols even where the study used another organism, and not in the table's order.

Column: JCMM-23-328.nxml--mRNA
Genes (5): CCN2 GAPDH NPPA NPPB TES
